Source: Rummagene, which extracts columns of genes from supplementary tables. Genes are given as human symbols even where the study used another organism, and not in the table's order.

Genes (6): RND3 FDFT1 DNMT1 RAB11A CASP7 FDPS
Column: IJPRO2014-532953.pdf-1-Gene

Paper: PMC3932719
